Paper: PMC7532047
Gene lists read by software from the paper's tables and supplementary files (Rummagene). Names were converted to human gene symbols, whatever the organism studied; row order is not kept.

Column: cmar-12-9235.nxml--Unnamed_0
Caption: The prognostic association analysis and the expression status of these genes are summarized in **Table 3**  Prognostic Association Analysis and the Expression Status of the GenesUpexpressionDPTCDH16TFF3CCL21PKHD1L1SLC26A7CRABP1TPODIO1MT1GMETTL7BRXRGPRR15SLC22A31ZCCHC12CITED1EN1SERPINA1SLC34A2DCSTAMPFGF2ETS2DSPE2F4DDB2CCND2ACLYDDIT3ATP5A1
Genes (16): PFKL, DDB2, GAPDH, TEP1, ETS2, FGF2, DDIT3, COX5A, ACSL4, LDHA, ATP5F1A, ACLY, PINX1, UQCRFS1, CCND2, DSP

Column: cmar-12-9235.nxml--Gene_Name
Genes (29): RXRG, ATP5F1A, FGF2, DDIT3, TMT1B, DSP, DPT, CCND2, EN1, DDB2, SLC34A2, SLC26A7, CDH16, ETS2, MT1G, ACLY, DCSTAMP, ZCCHC12, E2F4, DIO1, CRABP1, CCL21, TPO, SLC22A31, SERPINA1, TFF3, PRR15, PKHD1L1, CITED1
